Paper: PMC7560214
Source: Rummagene, which extracts columns of genes from supplementary tables. Genes are given as human symbols even where the study used another organism, and not in the table's order.

Column: EMBJ-39-e104514-s004.xlsx-sheet-Unnamed_1
Caption: interferons, regulation of cytokine production, adaptive immune response, and defense response, etc. (Fig EV4E, **Dataset EV2**)  Dataset EV2  Click here for additional data file
Genes (41): BATF2, CALHM6, CCDC88B, CCR2, CD180, CD27, CD274, CD8A, CDH11, CKB, CYTIP, DHX58, ENTPD1, FGL2, GBP2, GBP3, HK3, IL18BP, IL21R, IRF1, IRF7, KLRK1, MBP, OAS3, PARP14, PLAAT3, PLBD1, PSMB8, PSMB9, RTP4, SDC3, SELPLG, SERPING1, SLC8A1, STAT1, TAP1, TBC1D9, THEMIS2, TLR9, UNC13D, ZBP1
